Source: Rummagene, which extracts columns of genes from supplementary tables. Genes are given as human symbols even where the study used another organism, and not in the table's order.

Genes (6): CLMB, PRRG4, KCTD15, ATP11B, SLC7A8, PLA2R1
Column: tlcr-13-12-3657-supplementary.pdf-0-ARHGEF4

Genes (6): GRHL1, INKA1, HSPB1, IGSF11, HCAR2, ULBP2
Column: tlcr-13-12-3657-supplementary.pdf-0-PRNP

Paper: PMC11736615
